Paper: PMC10958617
Source: Rummagene, which extracts columns of genes from supplementary tables. Genes are given as human symbols even where the study used another organism, and not in the table's order.

Column: NIHMS1972302-supplement-Supplementary_Data.docx-10-Antibody_Panel
Genes (25): B3GAT1 CCR10 CCR4 CCR6 CCR7 CD14 CD19 CD24 CD27 CD38 CD4 CD8A CEACAM8 CLEC9A CR2 CXCR3 CXCR5 IL3RA IL7R KLRB1 KLRC1 KLRC2 NCAM1 PECAM1 PTPRC
